Paper: PMC8933671
Source: Rummagene, which extracts columns of genes from supplementary tables. Genes are given as human symbols even where the study used another organism, and not in the table's order.

Column: mmc1.docx-0-ACP5
Caption: Supplementary tables
Genes (25): ALPL AMER1 ANKH ANO5 AQP1 ATAD3A ATP5F1A BGLAP BMP1 BMP2 BPGM CA2 CADM1 CALCA CALCR CASR CCDC170 CD44 CLCN5 CLCN7 COL1A1 COL1A2 CREB3L1 CRTAP CTNNB1

Column: mmc1.docx-0-CTSK
Caption: Supplementary tables
Genes (26): DAAM2 DDX56 DKK1 DMP1 ENPP1 ESR1 ETS2 FAM20C FBXO7 FDPS FGF23 FGFRL1 FKBP10 FUBP3 GALNT3 GFM1 GGPS1 GJA1 GORAB GRB10 IBSP IDI1 IDUA IFIH1 IFITM5 MIMS1

Column: mmc1.docx-0-IKBKG
Caption: Supplementary tables
Genes (25): KCNJ1 KDELR2 KREMEN1 LEMD3 LEPROT LGR4 LMNA LRP4 LRP5 LRP6 MAFB MBL2 MBTPS2 MESD MMP2 MMP9 MVD MVK MYO7A NOTCH2 NSUN2 OSTM1 P3H1 P4HB PHEX

Column: mmc1.docx-0-PLEKHM1
Caption: Supplementary tables
Genes (22): PLOD2 PLS3 PLXNB2 PPIB PTH1R PTHLH PYCR1 RIN3 RPN2 RPS6KA5 RSPO3 RUNX2 SEC24D SEM1 SERPINF1 SERPINH1 SFRP4 SLC2A2 SLC34A3 SLC8A1 SLCO2B1 SMAD9

Column: mmc1.docx-0-SNX10
Caption: Supplementary tables
Genes (18): SOST SOX9 SP7 SPARC SPP1 SPTBN1 SQSTM1 STARD3NL TCIRG1 TENT5A TGFB1 TMEM135 TMEM38B VDR WDR89 WNT1 WNT16 ZMPSTE24
